Paper: PMC3848990
Source: Rummagene, which extracts columns of genes from supplementary tables. Genes are given as human symbols even where the study used another organism, and not in the table's order.

Column: 1471-2199-14-21-S1.xlsx-Additional_file_1-Experiment_1; 1471-2199-14-21-S1.xlsx-Additional_file_1-Experiment_2; 1471-2199-14-21-S1.xlsx-Additional_file_1-Experiment_3; 1471-2199-14-21.pdf-2-Unnamed_0
Caption: To confirm differentiation, the expression levels of pluripotency genes POU5F**1**  Additional file 1Reference stability analysis: M values. Reference stability ranking with specific M values, as determined by the geNormPLUS algorithm, for Experiment 1, 2 and 3  Click here for file
Genes (11): B2M, SDHA, HMBS, TBP, GAPDH, PPIA, YWHAZ, UBC, ACTB, RPL13A, HPRT1
